Paper: PMC8526863
Gene lists read by software from the paper's tables and supplementary files (Rummagene). Names were converted to human gene symbols, whatever the organism studied; row order is not kept.

Column: Table1.DOCX-0-Gene_name
Caption: Click here for additional data file
Genes (6): GAPDH, NFATC4, NPPA, RAF1, GATA4, DUSP1
